Source: Rummagene, which extracts columns of genes from supplementary tables. Genes are given as human symbols even where the study used another organism, and not in the table's order.

Genes (515): AAR2, ABHD12, ABHD16B, ACOT8, ACSS1, ACSS2, ACTL10, ACTR5, ADA, ADAM33, ADIG, ADISSP, ADNP, ADRA1D, ADRM1, AHCY, ANGPT4, ANKEF1, AP5S1, APCDD1L, APMAP, ARFGAP1, ARFGEF2, ARFRP1, ARHGAP40, ASIP, ASXL1, ATP9A, ATRN, AURKA, AVP, B4GALT5, BANF2, BCAS1, BCAS4, BCL2L1, BFSP1, BHLHE23, BIRC7, BLCAP, BMP2, BMP7, BPI, BPIFA1, BPIFA2, BPIFA3, BPIFB1, BPIFB2, BPIFB3, BPIFB4, BPIFB6, BTBD3, C20orf141, C20orf144, C20orf173, C20orf202, C20orf203, C20orf204, C20orf96, CABLES2, CASS4, CBFA2T2, CBLN4, CCM2L, CCN5, CD40, CD93, CDC25B, CDH22, CDH26, CDH4, CDK5RAP1, CDS2, CEBPB, CENPB, CEP250, CFAP61, CHD6, CHGB, CHMP4B, CHRNA4, CIMIP1, CNBD2, COL20A1, COL9A3, COMMD7, COX4I2, CPNE1, CPXM1, CRLS1, CRNKL1, CSE1L, CSNK2A1, CST1, CST11, CST2, CST3, CST4, CST5, CST7, CST8, CST9, CST9L, CSTF1, CSTL1, CTCFL, CTNNBL1, CTSA, CTSZ, CYP24A1, DBNDD2, DDRGK1, DDX27, DEFB115, DEFB116, DEFB118, DEFB119, DEFB121, DEFB123, DEFB124, DEFB125, DEFB126, DEFB127, DEFB128, DEFB129, DEFB132, DHX35, DIDO1, DLGAP4, DNAAF9, DNAJC5, DNMT3B, DNTTIP1, DOK5, DPM1, DSN1, DSTN, DTD1, DUSP15, DYNLRB1, DZANK1, E2F1, EBF4, EDEM2, EDN3, EEF1A2, EIF2S2, EIF6, ELMO2, EMILIN3, ENTPD6, EPB41L1, EPPIN, EPPIN-WFDC6, ERGIC3, ESF1, EYA2, FAM110A, FAM209A, FAM209B, FAM217B, FASTKD5, FERMT1, FITM2, FKBP1A, FLRT3, FNDC11, FOXA2, FOXS1, GATA5, GCNT7, GDAP1L1, GDF5, GFRA4, GGT7, GGTLC1, GID8, GINS1, GMEB2, GNAS, GNRH2, GPCPD1, GSS, GTSF1L, GZF1, HAO1, HCK, HELZ2, HM13, HNF4A, HRH3, HSPA12B, ID1, IDH3B, IFT52, INSM1, ISM1, ITCH, ITPA, JAG1, JPH2, KCNB1, KCNG1, KCNK15, KCNQ2, KCNS1, KIAA1755, KIF16B, KIF3B, KIZ, L3MBTL1, LAMA5, LAMP5, LBP, LIME1, LKAAEAR1, LPIN3, LRRN4, LSM14B, LZTS3, MACROD2, MAFB, MANBAL, MAP1LC3A, MAPRE1, MATN4, MAVS, MC3R, MCM8, MCTS2, MGME1, MIMS2, MKKS, MMP24, MMP9, MOCS3, MRGBP, MROH8, MRPS26, MTCL2, MTG2, MYBL2, MYH7B, MYL9, MYLK2, MYT1, NAA20, NANP, NAPB, NCOA3, NCOA5, NCOA6, NDRG3, NDUFAF5, NECAB3, NELFCD, NEURL2, NFATC2, NFS1, NINL, NKAIN4, NKX2-2, NNAT, NOL4L, NOP56, NPBWR2, NPEPL1, NRSN2, NSFL1C, NTSR1, NXT1, OCSTAMP, OGFR, OPRL1, OSBPL2, OSER1, OTOR, OVOL2, OXT, PABPC1L, PAK5, PANK2, PARD6B, PAX1, PCED1A, PCIF1, PCK1, PCMTD2, PCNA, PCSK2, PDRG1, PDYN, PEDS1, PEDS1-UBE2V1, PET117, PFDN4, PHACTR3, PHF20, PI3, PIGT, PIGU, PKIG, PLAGL2, PLCB1, PLCB4, PLCG1, PLTP, PMEPA1, POFUT1, POLR3F, PPDPF, PPP1R16B, PPP1R3D, PRELID3B, PREX1, PRND, PRNP, PROCR, PROKR2, PRPF6, PSMA7, PSMF1, PTGIS, PTK6, PTPN1, PTPRA, PTPRT, PXMP4, PYGB, R3HDML, RAB22A, RAB5IF, RAD21L1, RAE1, RALGAPA2, RALGAPB, RALY, RASSF2, RBBP8NL, RBBP9, RBCK1, RBL1, RBM12, RBM38, RBM39, RBPJL, REM1, RGS19, RIMS4, RIN2, RIPOR3, RNF114, RNF24, ROMO1, RPN2, RPRD1B, RPS21, RRBP1, RSPO4, RTEL1, RTF2, SACK1C, SACK1D, SALL4, SAMD10, SAMHD1, SCAND1, SCP2D1, SCRT2, SDC4, SDCBP2, SEC23B, SEL1L2, SEMG1, SEMG2, SERINC3, SGK2, SHLD1, SIGLEC1, SIRPA, SIRPB1, SIRPB2, SIRPD, SIRPG, SLA2, SLC12A5, SLC13A3, SLC17A9, SLC23A2, SLC24A3, SLC2A10, SLC2A4RG, SLC32A1, SLC35H1, SLC4A11, SLC52A3, SLC9A8, SLCO4A1, SLPI, SLX4IP, SMOX, SNAI1, SNAP25, SNPH, SNRPB, SNRPB2, SNTA1, SNX21, SNX5, SOX12, SOX18, SPAG4, SPATA2, SPATA25, SPEF1, SPINT3, SPINT4, SPO11, SPTLC3, SRC, SRMS, SRSF6, SRXN1, SS18L1, SSTR4, STAU1, STK35, STK4, STMN3, STX16, SULF2, SUN5, SYCP2, SYNDIG1, SYS1, TAF4, TASP1, TBC1D20, TCEA2, TCF15, TCFL5, TFAP2C, TGIF2, TGM2, TGM3, TGM6, THBD, TLDC2, TM9SF4, TMC2, TMEM230, TMEM239, TMEM74B, TMX4, TNFRSF6B, TNNC2, TOMM34, TOP1, TOX2, TP53INP2, TP53RK, TP53TG5, TPD52L2, TPX2, TRIB3, TRMT6, TRPC4AP, TSHZ2, TTI1, TTLL9, TTPAL, TUBB1, UBE2C, UBE2V1, UBOX5, UCKL1, UQCC1, VAPB, VPS16, VSTM2L, VSX1, WFDC10A, WFDC10B, WFDC11, WFDC12, WFDC13, WFDC2, WFDC3, WFDC5, WFDC6, WFDC8, WFDC9, XKR7, XRN2, YTHDF1, YWHAB, ZBP1, ZBTB46, ZCCHC3, ZFP64, ZGPAT, ZHX3, ZMYND8, ZNF133, ZNF217, ZNF334, ZNF335, ZNF337, ZNF341, ZNF343, ZNF512B, ZNF831, ZNFX1, ZSWIM1, ZSWIM3
Column: supp_gku197_nar-00006-y-2014-File008.xlsx-Sheet2-Gene
Caption: SUPPLEMENTARY DATA

Paper: PMC4027190
